Paper: PMC4392808
Source: Rummagene, which extracts columns of genes from supplementary tables. Genes are given as human symbols even where the study used another organism, and not in the table's order.

Column: 12864_2015_1465_MOESM3_ESM.xlsx-2002BreastCancer-Unnamed_1
Genes (25): ARF1, BMP6, CASP5, CLNS1A, COG1, CXXC1, DMAP1, E2F4, GATAD2A, GMNN, GNAI2, KMT2A, MBD2, MCM4, MORF4L1, NFKB2, NTRK1, PER1, PSMC5, PTGFRN, SKP2, TCF3, TGFBR2, VEGFA, WDR5

Column: 12864_2015_1465_MOESM3_ESM.xlsx-2002BreastCancer-Unnamed_2
Genes (21): CD81, CXXC1, DMAP1, DUSP1, EPB41, EPC2, GDF5, GNAI3, HDAC11, ID3, MBD2, MCM7, MTA2, NFKBIA, NGF, PER2, PSMD1, TGFB2, VEGFB, WDR5, WDR82

Column: 12864_2015_1465_MOESM3_ESM.xlsx-2002BreastCancer-Unnamed_3
Genes (14): BGN, CDT1, CXXC1, EPC2, IFRD1, KIDINS220, KMT2D, MCM10, MTA3, NFKBIB, PSMC4, RGS5, SETD1A, TRRAP

Column: 12864_2015_1465_MOESM3_ESM.xlsx-2002BreastCancer-Unnamed_4
Genes (8): DPF2, HCFC1, MCM6, MEN1, ORC6, RTN4R, RUVBL1, TRRAP

Column: 12864_2015_1465_MOESM3_ESM.xlsx-2002BreastCancer-Unnamed_5
Genes (5): ACTL6A, KMT2D, ORC1, RUVBL1, SETD1A

Column: 12864_2015_1465_MOESM3_ESM.xlsx-2005BreastCancer-Unnamed_1
Genes (61): APOBEC3C, ARRB2, AZI2, BMPR1A, CALM2, CD9, CDC16, CDC27, CEBPA, COPZ1, CXCR1, DMTN, DPYSL4, ECSIT, ELAVL2, FURIN, IL13, IRF6, ITPR3, JTB, KCTD13, KHDRBS3, KLF6, LIG1, MAP2K5, MBD3, MCL1, MED15, MYEF2, PARD6B, PEX6, POLR2L, PPIA, PSMA2, PTGES3, PUF60, RBBP4, RBL2, RBMY1A1, REV1, RGS20, RHOQ, RND2, RYBP, SCRIB, SEL1L3, SERPINA1, SNRPD1, SOCS2, SRPK2, SSB, STAT2, STAT5B, STX2, TERF2IP, TFB1M, TFG, UIMC1, WASF1, YEATS4, ZBTB17

Column: 12864_2015_1465_MOESM3_ESM.xlsx-2005BreastCancer-Unnamed_2
Genes (56): ABRAXAS2, ADAM19, ANAPC5, APOM, ARHGEF16, ARHGEF7, ARRB1, BMPR2, CABP1, CALM3, CD81, CDC20, CDC42BPB, CEBPB, CLK3, COPZ2, CXCR2, E2F4, GH1, HNRNPAB, IFIT5, IFNA2, IL13RA2, INPP1, KHDC4, MARK4, MBD2, MED28, MTA2, NBN, NECTIN3, PARD3, PARD6B, POLH, POLR2C, POU5F1, PPP3R1, PROCR, PSMA6, RBM3, RING1, SEPTIN5, SH3GL3, SNRPD2, SNX2, SSB, STAT5A, STXBP2, TBKBP1, TFAM, TFPI, TNFAIP1, TNPO3, TUBB4A, USP9X, ZRSR2

Column: 12864_2015_1465_MOESM3_ESM.xlsx-2005BreastCancer-Unnamed_3
Genes (35): ANAPC10, APOBEC3C, BMP6, CAMTA2, CASP7, CDC16, CEBPD, CXCL6, DPPA4, GIT2, GNAZ, HOXC13, IFNAR2, JAK2, LAPTM4A, LLGL2, LONP1, MED25, MTA2, NUAK1, PARD3, POLR2D, PRLR, PRSS3, PSMA7, RBBP7, RCAN2, RNF2, SMN2, SNAP23, SNRNP27, TCOF1, TERF2, TRPC1, YTHDC1

Column: 12864_2015_1465_MOESM3_ESM.xlsx-2005BreastCancer-Unnamed_4
Genes (21): BMI1, BUB1B, CEBPE, CHD4, CXCL5, GCDH, GDF5, HNRNPK, INTS6, LIMD2, LLGL2, MED16, PARD6A, PPFIA2, PTPN2, RBM3, SAP30, SH3GL1, STX3, TINF2, TRPC6

Column: 12864_2015_1465_MOESM3_ESM.xlsx-2005BreastCancer-Unnamed_5
Genes (12): APOE, ARID4A, CDC20, CDK8, CEBPG, JAK1, MRE11, PARD6A, POLR2J, RBBP7, RBM3, SH3GL2

Column: 12864_2015_1465_MOESM3_ESM.xlsx-2005BreastCancer-Unnamed_6
Genes (8): ANAPC10, ATF7, EGFL6, JAK3, MDC1, MED1, POLR2B, PRDX2

Column: 12864_2015_1465_MOESM3_ESM.xlsx-2005BreastCancer-Unnamed_7
Genes (5): DDIT3, FBXW4, MED21, POLR2G, SYNJ1

Column: 12864_2015_1465_MOESM3_ESM.xlsx-ColonCancer-Unnamed_1
Genes (189): ABCB8, ABRAXAS2, ACOT13, ACTG1, ACY3, ADD2, ADPRS, AHR, AKAP8, ANAPC13, ANK1, ANXA4, ANXA5, APPL2, ARID3B, ATP5PF, ATP7B, AZIN1, BMP2, BRMS1L, CACNB4, CACNG2, CARD8, CASK, CASP2, CCDC120, CCSER2, CDK18, CIB3, CIDEA, CNKSR3, CNTNAP2, CREM, CSH1, CSNK1G2, CYCS, CYFIP1, DCTN4, DDX5, DDX56, DNAJC5, DNM1, DPT, DTL, DUSP19, DUSP3, DYNC1I2, EFS, EIF4G2, EPHA2, ERCC1, ERCC3, ERCC4, ESRRG, ETFB, F9, FABP3, FBH1, FES, GDPD2, GNG3, GOLGB1, GP1BA, GPANK1, GPBP1L1, GRIA1, GRIN2C, HIPK2, HMG20A, HMGB2, HNF4A, HNRNPC, HSPD1, HSPE1, IKZF2, IMP4, IRAK4, ITGA4, ITGA9, JAGN1, JTB, KAT5, KCNJ16, KCNJ4, KIFBP, KLHL32, KRIT1, LAMA2, LIMK2, LRRFIP1, M6PR, MAN2C1, MAP2K6, MAPK10, MCHR2, MEIS2, MICAL1, MLH1, MLLT6, MTCH1, MUSK, MXD1, MXD3, MXD4, MYCBPAP, MYL6B, MYO15A, NAB1, NCAN, NCBP1, NEB, NIFK, NKRF, NPM2, NR0B2, NR1H3, NTRK1, NUDT21, NUP210, NXT1, OBSCN, OIP5, OLIG3, PALS1, PAX3, PCGF3, PCNT, PELI1, PFKFB1, PIK3CG, PKIA, PLSCR4, PNN, PNRC1, POU2AF1, PPP1CC, PPP1R2, PPP2R3B, PPP3CA, PRKAR1A, PRKAR2A, QKI, RAB22A, RAD51, RBP4, RIPK1, RNF113B, RNF216, RPL36, RUNDC3B, RUVBL2, RWDD1, SEC24A, SF3B1, SFMBT1, SGTB, SLC35E1, SNRPA, SNU13, SNX5, SOX5, SPA17, SPEG, SRRM1, STXBP2, SUGT1, SUV39H1, TBC1D15, TCERG1, TDO2, TDRD7, TESC, TEX10, TFPT, TP53I3, TRA2A, TRAF7, TSR2, UBE2S, UPF3B, USP33, VASH1, VAV1, ZBTB20, ZEB1, ZNF277, ZNF580, ZNHIT1, ZZZ3

Column: 12864_2015_1465_MOESM3_ESM.xlsx-ColonCancer-Unnamed_2
Genes (189): ACADM, ACOT13, ACTR6, ADPRS, AGTPBP1, AKAP10, AKAP7, ANKRD1, AQP1, ARHGEF16, ASPA, BARD1, BARX1, BBOX1, BCOR, BICRAL, BYSL, C1QTNF2, CACNB2, CAP1, CASC3, CCDC6, CCM2, CDC42BPB, CDK11B, CDK5RAP1, CELSR1, CHD1L, CHRDL2, COQ6, COX4I2, CRABP1, CUL4A, CYFIP2, CYTH2, DDX56, DNAJC5, DPM1, DUT, DYNC1I2, DYNLT3, DYRK2, EIF4B, EIF4ENIF1, ELF2, ELL3, ENOPH1, ENOX2, EPHA4, EPHA8, ERAL1, ERCC4, ESRRG, F9, FDFT1, FDXR, FGF12, FHL5, FTSJ3, GATD3, GGPS1, GNG4, GRIN2C, GTF2H1, HMOX2, HNRNPL, HOXA9, HPGDS, IDH3B, IFIT1, IL18, IL33R, INO80, IQGAP3, ITGA11, JMJD1C, JTB, KCNA1, KCNA5, KCNJ12, KCNJ15, KCNJ4, KCNRG, KIDINS220, L1CAM, LDHA, LIN7B, LUC7L, MADCAM1, MAGEA8, MAP2K7, MAP3K12, MNT, MOB1B, MOCS2, MORF4L1, MSH6, MTA1, MXD4, MYCL, MYL6B, MZB1, NAB1, NCOA2, NDUFA1, NOAZFP, NSD3, NTRK3, OBSCN, OFD1, OSTF1, PADI4, PAGR1, PBLD, PELI1, PHKB, PIAS2, PIK3CA, PKNOX1, PLA2G4A, PNPLA2, POU2F2, PPP1CB, PPP1CC, PPP1R8, PPP3R1, PRKAR2A, PRKAR2B, PRKRA, PTGES3, PTH2R, PTPRH, PTTG1IP, PYCARD, RAB22A, RAB5C, RAB9A, RAPSN, RARB, RBM10, RBM19, RBM39, RBX1, RCC1L, REG1B, RNF216, RPL18A, RPL21, RUNDC3B, SARNP, SEPTIN9, SERPINA10, SH3BP2, SH3YL1, SLC22A1, SLC52A2, SLC6A1, SLITRK2, SLX4, SNAP23, SOX10, SPA17, SPAG8, SPTAN1, SPTBN2, SSH1, SSR3, SSX1, STAT2, STK38, TAOK1, TCP10L, TENT5B, TEX10, TH, TIMM50, TNPO3, TSSK1B, TTN, TXNDC12, UBE2L3, WWC1, XPO6, ZBTB18, ZC3H15, ZCCHC7, ZNF513, ZNF558, ZNHIT1

Column: 12864_2015_1465_MOESM3_ESM.xlsx-ColonCancer-Unnamed_3
Genes (125): ACP1, ACTR5, AIFM1, AKAP1, AKAP11, ANK1, APBA1, APLN, APOC2, ASMTL, ATP2B4, BIN1, BLK, BTG2, CABP2, CACNB2, CAMTA2, CAPZA2, CASK, CASP1, CAV2, CDC42BPB, CLIP2, CNKSR3, CPLX1, CPSF2, CPXM1, CSTF1, CTNND2, DDX18, DPCD, DUT, DYNLT3, EBNA1BP2, EIF3A, EIF3E, ENOPH1, EPHA5, ESRRA, FDPS, FHIT, FIGNL1, FZD4, GATD3, GNA14, GNAZ, GNGT1, HIRIP3, HNRNPU, HTT, IFT88, IL33R, ITGA8, ITGAE, ITIH1, KCNA1, KCNJ3, KCNJ4, KRT4, LIPG, MAG, MAP3K4, MAP6, MBTPS1, MKI67, MLXIP, MORF4L1, MSH3, MTPN, MUSK, MX2, MYPN, NACA, NCBP2, NKRF, NOD2, NR4A2, ORM1, PBX1, PCBP1, PDLIM4, PLEKHF1, PMM2, PPFIA4, PPP1CB, PRKX, PRL, PRMT6, PSMD3, PTBP1, PYM1, RAB5C, RBM19, RBX1, RCAN2, RCC1L, RPL19, RUNX1, RUVBL2, SEC23A, SERPINC1, SKP1, SLC22A1, SLC38A2, SLX4, SMPD1, SOSTDC1, SRRM2, SSB, STX3, TCEAL1, TCN2, TSSK1B, UBE2G1, VAPA, VWF, WT1, XPA, ZBP1, ZFP28, ZMIZ1, ZNF10, ZNF148, ZNF558, ZZEF1

Column: 12864_2015_1465_MOESM3_ESM.xlsx-ColonCancer-Unnamed_4
Genes (60): ACTR5, ACTR8, ADAMTS13, AKAP3, AKAP4, AKAP7, ANXA5, ARIH1, BABAM2, BMPR1A, BRIP1, CACNA1B, CAPZA2, CASK, CASP7, CUL7, DDB2, DNAJB6, DYRK1B, EEF1A2, EFHC1, EIF4A3, ELF4, ERCC2, ESRRA, GNG2, GPR183, IER3, IMP4, LIN7B, LIPG, LPL, MARK1, MLXIPL, NLRP1, NR0B1, NR1H2, NUP155, OBSCN, PCBP3, PCGF5, PPARGC1B, PRKRA, RARG, RBM11, RGS1, RTN4R, RUVBL2, SENP6, SEPTIN7, SERPINE1, STXBP5, TTYH3, USP11, VAMP8, WRN, ZBP1, ZMAT3, ZMYM5, ZNF341

Column: 12864_2015_1465_MOESM3_ESM.xlsx-ColonCancer-Unnamed_5
Genes (23): ACTL6A, APBA1, BMPR2, DCAF4, ERCC5, EXO1, LIN7C, MTSS1, NCOA3, NLRC4, NR0B1, QKI, RBM8A, RORA, RORB, RPA3, SENP1, SON, SRCAP, TAOK2, UBE2M, ZFP28, ZNF212

Column: 12864_2015_1465_MOESM3_ESM.xlsx-ColonCancer-Unnamed_6
Genes (13): DET1, DMAP1, GTF2H4, LIN7C, NCOR2, NDUFS2, NOG, PCBP2, PROX1, RAD52, RIPK2, RORA, ZC3HC1

Column: 12864_2015_1465_MOESM3_ESM.xlsx-ColonCancer-Unnamed_7
Genes (11): ACTR6, BLM, BMP7, BRD8, CASP1, DCAF11, FBXW8, GTF2H5, NCOA1, PNRC2, PTBP1

Column: 12864_2015_1465_MOESM3_ESM.xlsx-ColonCancer-Unnamed_8
Genes (9): ACVR2A, BRD8, CARD6, DCAF5, EPC2, FBXO4, PCBP3, PNRC1, RARA

Column: 12864_2015_1465_MOESM3_ESM.xlsx-ColonCancer-Unnamed_9
Genes (5): CAND1, EP400, FBXO11, PROX1, RXRA

Column: 12864_2015_1465_MOESM3_ESM.xlsx-OvarianCancer-Unnamed_1
Genes (250): ADNP2, ADRM1, AGK, AGTR2, AKAP11, ALDH7A1, AMBP, ANKS1A, APAF1, APBA3, APLP2, APOB, APOM, ARF5, ARFGAP3, ARHGEF15, ARHGEF9, ARID3B, ARSJ, ATF6, AUP1, BACH2, BAZ1B, BLK, BTAF1, BTBD3, C2orf42, C9orf78, CAAP1, CCDC88C, CDCA4, CDK5, CEBPA, CFH, CIITA, CKAP5, COL4A3, COQ7, COX6C, CRIP1, CRIPT, CUL4A, CXCL9, CYP2C9, DAP, DCP1A, DFFA, DLX2, DMTN, DNALI1, DNMT1, DNMT3B, DSP, DYNLL1, DZIP1, EDC3, EFNB1, EGLN1, EIF2AK1, EIF4B, EIF5, ELL2, ENOX1, EPHA3, ERCC6, ESRRA, EVL, F2R, FADD, FAM3A, FANCC, FANCG, FGFR1, FGFR4, FKBP14, FLNC, FLT1, GABRR1, GLI3, GMFB, GP1BA, GPR135, GRAMD2B, GRB14, GRIK1, GUK1, GYG1, H2BC15, HLA-DRA, HMGN3, HOXA10, HOXC8, HPCAL4, HSPA1A, IGBP1, IGF1, IKZF2, IMP3, IMPA2, IPO13, IRAK4, IRS2, ISG15, ITCH, ITPR2, KCNIP2, KCTD13, KCTD15, KRT19, KYAT3, LAGE3, LARP4, LCP1, LDB2, LEPROTL1, LPP, MAGED1, MALL, MAML1, MARCKS, MAZ, MBD3, MED15, MEMO1, MIA3, MORF4L1, MPP1, MTCH1, MTERF3, MTSS1, MXD1, MYBPC3, MYH7, MYO1C, NF2, NFYC, NGLY1, NRL, NRP1, NTRK3, NUP155, NUP88, OAZ1, OLA1, OSBP2, OSGEP, PDE6H, PDE9A, PDK2, PGF, PIK3CA, PIM1, PLA2G10, PLD1, PLG, PLK2, PMAIP1, PNRC2, POLR1E, POT1, PPA1, PPFIA1, PPIB, PPIE, PPL, PPM1B, PPP2R3C, PREB, PRKAR2A, PRKG1, PRKG2, PRPH, PRRC1, PSD, PTGES2, PTPN18, PUF60, QTRT1, RAB11FIP3, RAB17, RAB22A, RAB25, RAB30, RAB8A, RANBP10, RAP1A, RAPGEF6, RARB, RBBP4, RBM4, RBM7, RCC1L, RDX, RGS14, RHOT1, RIN1, RIPK1, RNF144A, RNF6, RPH3A, RPL21, RPL23, RTF2, SBF1, SEC24A, SEPTIN8, SERPINA1, SERPINI2, SMAD6, SNX24, SOD2, STAP1, STAT5A, STMN1, STX11, STX12, SUMO1, SURF2, TAF6L, TAF9, TAX1BP3, TCF7, TERF2, TFAP4, TFPI, TGFBR2, TGM2, TNIP2, TNKS2, TPD52, TRIM15, TRIM17, TSSK1B, TTC12, UBE2L6, UCHL1, USP12, USP6, WASF1, WDTC1, WWOX, ZBTB11, ZIC4, ZNF212, ZNF235, ZNF331, ZNF675, ZNHIT1, ZW10, ZZZ3

Column: 12864_2015_1465_MOESM3_ESM.xlsx-OvarianCancer-Unnamed_2
Genes (202): ABLIM3, ACD, ADNP2, AFF3, AKAP11, AKAP3, ALDH7A1, ALX1, ANP32B, AQP1, ARF5, ARF6, ARHGEF16, ARMC8, ARNT2, ATRAID, B4GALT3, BACE2, BBC3, BCAT1, BCL2L10, C1orf116, C6orf62, CALML3, CALR, CAMKV, CAPZA2, CASP8AP2, CAV1, CD19, CDA, CEACAM1, CEBPB, CERK, CFI, COTL1, CSTPP1, CTH, CUL3, DCP1A, DCP2, DDX42, DDX6, DELE1, DET1, DFFB, DLG3, DLGAP4, DNMT3A, DNMT3B, DNPEP, DUSP22, DYNLL1, DYRK4, EFNB2, EHMT1, EIF3A, ESS2, EVPL, FAIM, FANCE, FIBP, FOXJ3, GATA1, GATAD1, GATAD2A, GLOD4, GMFG, GNAI2, GPD1, GPR135, GPRASP1, GRB14, GYG2, H2BC15, HDLBP, HR, HSPBP1, IGFALS, INTS8, ITIH1, KHDC4, KHDRBS3, KRT2, KRT6B, LAGE3, LIG4, MAFG, MAP1B, MAP3K7CL, MBD2, MED9, MLANA, MLXIP, MOCS2, MRPL23, MS4A12, MTA2, MYO5A, MYOT, NCOR1, NDUFA13, NES, NKG7, NR0B1, NRG1, NRL, NTRK2, NUP155, NUP214, NVL, ONECUT1, OPRK1, PACS1, PDCD11, PDK3, PELI2, PI4KA, PIAS4, PITPNB, PLEKHB1, PLP1, PLXNA1, POLR1D, PPM1B, PPP2R2D, PROCR, PRSS1, PSAP, PSMC5, PTMA, PTOV1, PTPN2, PTPRN2, PTS, PWP1, RAB11FIP5, RAB30, RAB3A, RAB3B, RAB4A, RAB5C, RAPGEF6, RGS10, RGS4, RHAG, RHOT2, RNF6, RRAS2, RUVBL2, SCN5A, SEPTIN4, SFTPC, SGCD, SIAH2, SLC38A2, SLC4A2, SNAPC1, SND1, SNX4, SNX6, SOX13, SPARC, SPOCK2, SRI, STAP1, SUPT3H, SURF2, SYT5, TACC1, TEAD1, TFAP2B, TFPI, THAP12, TINF2, TM7SF2, TNKS, TOP2B, TOP3A, TRIM15, TRIP4, TRIT1, TRPC1, TSEN2, TTC12, TTN, TUBA3C, TUFM, UBE2G2, UBE2L6, UCHL3, UQCRQ, USP46, VEGFA, VSNL1, VWF, WDR77, WDTC1, XAB2, YY1, ZNF282, ZNF646

Column: 12864_2015_1465_MOESM3_ESM.xlsx-OvarianCancer-Unnamed_3
Genes (120): ABCA1, ADAMTS13, AIRE, AKAP3, ANXA9, APCS, APOBEC3G, BDNF, BMAL1, BRD8, CAPN3, CAPZB, CASP4, CASP8, CASP9, CAV2, CBR1, CD22, CEACAM1, CEBPD, CELSR1, CLK1, CLNS1A, DCLRE1B, DCP1A, DCP2, DELE1, DET1, DNAJB6, DNMT3A, EBP, EDC4, EID1, EIF2AK3, EIF3E, ELL, EPHB4, FAAP100, FANCF, FBXW4, FLT4, GCSH, GNAI3, H2AC6, HIRIP3, HOXA3, IGFBP7, ITGA3, JAK1, KHDRBS2, KIF3B, KRT2, KRT33B, LGALS4, MBD3, MED28, MLXIPL, MMP7, MRPL23, MS4A12, MTA2, MYO5A, NDRG1, NFE2L2, NHEJ1, NHLH1, NOTCH4, NPTN, NR1D1, NRG2, NTN1, NUBP1, OPRD1, PDE4C, PDHA1, PELI1, PGS1, PLCD1, PLP2, POGK, POLR1C, POLR3D, PRSS3, PSMD1, PSMD9, PUM2, RAB11B, RAB11FIP3, RAB29, RAB3A, RABIF, RANBP1, RAP1GDS1, RAPGEF5, RBBP7, RNF103, RRP9, S100A9, SEMA3A, SGCG, SIRT7, SLC4A8, SPIB, SRCAP, SSB, STK3, TACC1, TAF7, TASP1, TERF2, THRB, THSD7A, TNS1, TRPC4, UBE2L3, USP9X, VEGFB, WDR48, XPA, ZNF232

Column: 12864_2015_1465_MOESM3_ESM.xlsx-OvarianCancer-Unnamed_4
Genes (37): ACTR6, ASTE1, ATAD5, C3, CASP5, CEBPE, DCP2, EDC4, FAAP24, FANCG, IL33R, IMPDH2, ING1, JAK3, MAFB, MARK4, MBD2, MED25, MRGBP, MTNR1A, NFE2, NUP160, PAPPA2, PDK4, PGR, PRDM1, PSMD7, RAB11A, RBBP7, RITA1, RPH3AL, SUPT7L, TINF2, TRIM8, TRPC5, VEGFC, ZNF212

Column: 12864_2015_1465_MOESM3_ESM.xlsx-OvarianCancer-Unnamed_5
Genes (17): CEBPG, DCLRE1B, EP400, IL7R, ING1, MED16, MRGBP, MTA2, NFE2, NFE2L1, NRP1, PAAF1, RGS5, RMI1, SAP30, TOP3A, YTHDC1

Column: 12864_2015_1465_MOESM3_ESM.xlsx-OvarianCancer-Unnamed_6
Genes (12): ARID4A, BLM, CHD4, CIRBP, DDIT3, FAAP100, MED1, NFE2L1, NFE2L3, PSMD10, SAP30, TRRAP

Column: 12864_2015_1465_MOESM3_ESM.xlsx-OvarianCancer-Unnamed_7
Genes (10): ARID4A, ATF5, FAAP24, NFE2L3, PRR3, PSMC1, RBBP7, RUVBL1, SREBF1, SSX5

Column: 12864_2015_1465_MOESM3_ESM.xlsx-OvarianCancer-Unnamed_8
Genes (8): BACH1, DBP, MED23, MORF4L2, PSMC2, RBM3, RMI1, VPS72

Column: 12864_2015_1465_MOESM3_ESM.xlsx-OvarianCancer-Unnamed_9
Genes (5): ACTL6A, HLF, MED17, PSMC4, YEATS4
